Paper: PMC7200635
Source: Rummagene, which extracts columns of genes from supplementary tables. Genes are given as human symbols even where the study used another organism, and not in the table's order.

Column: BST-48-379.nxml--Abbreviation
Genes (12): APOA1 ATXN2 COL18A1 CSN3 GAPDH HTT PRNP SNCG SOD1 TPH2 TTR VSNL1
